Paper: PMC8261055
Gene lists read by software from the paper's tables and supplementary files (Rummagene). Names were converted to human gene symbols, whatever the organism studied; row order is not kept.

Column: fmolb-08-691795.nxml--Target
Caption: mentioned above, many inhibitors targeting metabolic enzymes combined with cisplatin have synergistic antitumour effects (**Table 2**)  The inhibitor targeting metabolic alterations of cisplatin-resistant tumoursGLUT1LDHAPKM2G6PDPDKASCT2(SLC1A5)GlutaminaseIDO1ACSS2FASN
Genes (7): PKM, FASN, LDHA, ACSS2, SLC2A1, G6PD, IDO1
